Paper: PMC9581054 (part 4 of 4)
Source: Rummagene, which extracts columns of genes from supplementary tables. Genes are given as human symbols even where the study used another organism, and not in the table's order.

Column: Table1.XLSX-C_Lit-SI_PPI_interfaces-Gene_2
Caption: Click here for additional data file
Genes (2333): NUMA1, SLMAP, DCTN1, TUBB, BRK1, CDC6, INCENP, SETD1B, RPS3A, PATJ, TAF6, RASSF1, FOXK2, SNIP1, SKP1, BYSL, IDH3G, ESYT3, ANAPC11, TNKS2, GTF2A1, ABTB1, ARHGEF12, EIF2B5, KCNA10, FOXO4, NUBPL, GLRX5, UHRF1, POU5F1, FCHO2, BANF1, KIR3DL1, PAN3, ZNF648, KBTBD6, RBM8A, RNF25, VIM, MYL6, ICAM1, PCSK9, CHFR, KIR3DS1, TADA2A, REN, ZNF835, PCGF3, DIS3L, CYTH2, H3C13, TECPR1, ATG7, MSH6, BMX, PPP1R13B, CDC50A, TRA2B, PNRC1, EXOSC3, KBTBD8, OCRL, HDAC3, MCM2, STX7, ZNF121, ZBTB25, IL2RB, PCGF6, PRKAA1, XCL2, MXD1, KRT40, ASAP1, CRYGC, ZNF410, GINS4, CTBP2, SAP30, GSPT1, LAMTOR5, SYNCRIP, PSMD4, H2BC5, SIKE1, PAFAH1B2, PSMC1, SRGAP3, IRF9, CACNA1C, HOXC5, KANK2, TP73, BBS1, SYTL4, PRKAG1, RAC1, CBX1, AHSP, SH3GLB2, TIMP1, SNRNP200, CD48, SRRT, TUBGCP5, SMARCC2, KLHL12, MORF4L2, PSEN1, VRK2, PRKCE, HIRA, IL1B, CLK2, PYM1, FCGR2C, HFE, TNNI3, SDHA, RAB3A, UQCRB, PRKAR2A, POLD2, DNAJA4, VPS25, CHML, TLE1, RHOA, KRT15, DNAL4, DIXDC1, PIK3CD, AP1S1, FOSB, GABBR1, HIF1A, HSPA2, KLHL9, BAG4, CCR5, KARS1, IL10RB, ACVR1B, NUP62, CDK9, WDR43, AXIN1, SOCS4, TCF3, SKA1, RPGR, TBK1, IRAK2, MAD2L2, XCL1, ATF1, SENP2, SMAD2, ELP1, IL4R, RAET1E, SGTA, MPHOSPH8, CCT4, TXNL4A, TCF7L2, TIAL1, IFNA13, MCFD2, PSMA2, RASD1, PAX3, PDHB, DAAM1, ZNF24, ZNF792, HLA-DRB1, MTM1, TNRC6A, PPP2R3A, RAB11B, UBE2A, KRT73, NEGR1, GABARAP, UBE2L3, ACD, RAB6A, TEK, ANAPC13, GTF2E1, PPP2R5B, SNX2, ORC2, SNX7, MYD88, FBXO17, GEMIN7, AQP9, PBX2, FZD7, BIRC5, BRAF, HOXC13, IL7R, SEC24C, VENTX, RPS14, USP5, NR0B1, PSD, BMP2, NAA10, ZNF497, KIR2DS5, ADRA1A, MKI67, CDC23, TSG101, SAT1, MEN1, S100A3, DCUN1D3, ERBB2, CDK4, KHDRBS3, WDR48, NCOR1, STK24, RGS17, ATP5F1C, EPOR, DIAPH1, DLAT, DMWD, MAP1LC3B, ACTN2, ATP5PO, EIF4E2, HELLS, IFIT2, ATG16L1, MAP2K2, ZNF16, SP3, KRT2, CCND1, ARFIP1, PPP1CA, SNAP23, EXOC8, ASAP2, COL5A1, C1S, KLHL18, RIPK3, COX6A1, UBE2E1, POLE, PPP2CA, BTRC, MYO1B, ZSCAN32, UBE2K, MAPK7, ZSCAN22, CAMSAP2, RBMY1A1, CAPNS1, NFRKB, MCM6, PRIM2, SPC24, IL18, HBG2, PPP1R16A, CCR4, EIF2S3, PRPF19, EXOSC1, MAP3K14, KRT71, PELO, STX8, BACH2, BECN1, C1QTNF9, RAD51B, CCND2, AP1G1, KRT28, POLG, MAPK1, ZBTB12, HNRNPF, EEA1, TRAPPC5, ERCC4, PLXND1, FGFR1, PCBP1, BCL2L10, LMNB2, RNPS1, SIRPG, VAMP1, JAK1, POLR2B, RPLP1, METTL1, ABRAXAS1, KRT80, VAMP4, TPX2, STXBP1, SEPTIN5, MAGOHB, DCAF8, PSMD1, GTF2H2C_2, SH2D4A, TIPRL, ZNF438, TP53RK, ARHGEF11, UBE2N, IRX6, RAD51, VTI1A, NOP10, PTP4A1, DYNLT2B, TUBA1C, EIF4EBP1, TNFRSF11B, HOOK3, ID4, ACTB, SLBP, CHRNB2, CXCL9, ACTR1B, IL1R1, PLK1, KLHL7, CFL2, UACA, HLA-DOB, ATP8B1, PSME1, HSPA6, IFNGR1, BCL9, IQGAP2, PRKAR2B, ATF4, BCORL1, EIF3CL, WDR20, TFRC, TIMM10, EIF3L, ORC1, ZBTB48, NAPB, SRSF4, CNNM1, XIAP, SH3GL1, CD2AP, AP2B1, EFTUD2, RRAGD, TYK2, CREB3, SRPRB, ARFIP2, CASP9, ZBTB26, F2, EIF4E, TRAF2, ITGA4, EXOSC9, BNIP3, AMFR, ERCC3, ACVR2B, ZNF526, COX4I1, TUBAL3, S100A1, BCAS2, HSPA4L, H2AC17, POLR1C, SYK, RILPL2, PACSIN1, CDC25C, SF1, NME1, ARHGAP15, MAP2K4, HCK, EIF4G1, TPCN1, JUP, USH1C, SSRP1, KLHL22, MRPL15, PLXNB1, RAB3D, IRAK4, B2M, EIF3H, PSMD6, GLRX3, KIR2DL2, PDGFB, VEGFA, PPP1R2C, TNFRSF13B, VGLL1, SMN2, HOXC9, ARHGEF7, COPS7A, UBQLN4, FANCM, MRPL28, KRT85, IPO13, POLR2E, PCBD2, UBE2E2, OXSR1, NEK6, LSM4, CD180, ID3, NKX2-4, RAB14, ARTN, PCGF2, SPTLC1, PI4KB, DAPK1, ZNF276, PIK3R3, HTR2A, RAB39A, CCT3, TPM2, CXCL2, EIF3G, PKMYT1, NCKAP1, UBE2D3, CAND1, PDGFRB, AIFM1, IL6ST, GSTM3, STK39, PAK5, NDUFV2, POLR2C, ARPC5L, ASH2L, RAB8B, PSMD7, CSK, VAV1, KRT13, SF3A1, LRCH1, CNKSR1, BIRC7, KRT77, SOX10, RNH1, RNF26, SNX4, TFDP1, STOML1, SKIL, ARRB1, RNASEH2A, PAK2, DVL2, GGA3, KRT78, DYNC2I2, BCL6, S100A7A, CCNT1, EIF4A3, KLHL17, EIF2B4, TBKBP1, EIF4EBP3, BOP1, LRRC4C, PRPF6, PPP1R3B, TOM1L1, TTR, STON2, FOXD4L1, GH1, DYNLL1, LRPAP1, CALCOCO2, CHM, AP4S1, PARD3, PFDN1, TNKS, SNF8, MCM5, KPNA2, RNF11, UQCR10, BAIAP2, GTF2H2, STAT2, HNRNPA2B1, AP2A2, ACTN3, ATF5, MYO5C, KRT8, ZNF575, CEBPB, PSMB1, TAF9B, MNT, MAPK11, DNAJC11, ARPC3, AFF3, DIABLO, CNOT2, CDC27, NONO, MIER2, S100A8, NDUFS8, NDUFS6, CDK1, XRCC3, ARIH1, PPP1R13L, SUMO3, TRIL, FKBP6, TUBB3, MTNR1B, KPNA3, DROSHA, ZNF623, CNOT6L, CUL2, SNRPD2, PLAUR, VPS35, GNAI2, BCAR3, H2BC11, CFI, ZNF286A, MCL1, GGA1, TRADD, RAB1A, GABARAPL2, TRIM32, LIN7B, DYNC1I2, ZNF3, PPP2R1A, DDX5, TOB1, BUB1B, RASA1, RNMT, AP1G2, CATSPER1, SEPTIN6, ATP1A1, CDK2, ANAPC2, NEK7, XPC, ARPC4, RARA, NECTIN1, RNF8, KRT18, RFXAP, RILPL1, TUBG1, GFI1, BBS5, SNRPD3, GINS2, RHOXF2, KAT5, PRPF31, PDPK1, CAB39, GUCY1A1, SNRPG, EIF3M, CFB, SREBF1, PCGF5, CSNK1A1, KLHL11, FNTA, COX6B1, ISG15, RAI14, NELFCD, RAP1GAP, TEAD1, ADRB1, EFNA1, DFFB, SLIT2, LSAMP, NCF1, FGFR2, SH2D3C, CNNM3, XRCC1, SLC3A2, DES, RAB7A, MTOR, ZYX, DUSP16, TRIM50, GTF2H3, ILF3, PPP1R9A, MYO1E, KIT, FCGRT, AGO1, UNC119, NDUFA5, APLP2, GSC2, WAS, PPIH, IFIT3, HJURP, OSGEP, PSMA1, ZNF837, REV1, PIK3CA, YWHAQ, UBA1, LSM1, KRT74, ZBTB17, NME2, LCK, NGFR, TNPO1, COPS4, NSL1, MAP2K1, CLTC, MAF, RAB1B, ORAI1, FGF1, KCNIP1, ZNF202, EIF2S1, CSNK2B, NEFL, DPF2, CTNNA3, TIGIT, PIK3R2, RNF114, CD80, ARID1B, NEDD8, TTC7B, IL13, NDUFA9, PRKACB, RBM3, SNU13, C3, OSBP, PPP2R5D, KLRD1, CORO1B, NHERF1, IL22RA1, PRPF8, SSTR2, HSPB6, SEMA4A, EIF2S2, KCNJ16, IGFBP4, MOB1A, MBD2, DDB1, NCOA3, EXOSC6, HBE1, CRYAB, UQCRFS1, KATNA1, ZNF124, LMNB1, NTN1, RPH3AL, EPRS1, MLKL, HSPA1L, CCL16, STK26, ACTR2, INSR, MAOB, STRAP, QRSL1, VBP1, NLRP2, XRCC4, CDC5L, GP1BB, RAB31, NUP153, BAG6, MAT2A, BBS7, CRYAA, PAK6, RAB4B, RPP38, KDM1A, STK11, TRAPPC3, PSMA3, ZNF547, CDT1, GGA2, H3-4, IL5RA, NR1H4, NFKB1, PDCD1LG2, PFKM, LATS1, DCP1A, DDB2, KRT34, NUP98, CCNT2, VDAC3, MAPRE2, HNRNPA3, KSR1, PPP1R7, RFC4, FLCN, KRT5, ZIM2, LTBR, CD86, JARID2, PDHX, MLLT3, ZIC1, CEACAM1, DVL3, MAX, DEPDC5, MTA1, VAPA, ZSCAN16, CENPX, IFIT1B, UBL4A, GPN3, WNK4, STRN, UBA7, POLD1, RARS1, RAD51C, SMU1, LRRK2, PSMA5, SRPK2, TRIM41, RABGGTA, GNB3, YWHAZ, RASSF5, SIX1, FOXP1, UBE2D4, TUBA1A, PPP2R3B, LEF1, FCGR2B, ANAPC1, TNNT1, WWTR1, NCR3, ZNF445, DYRK4, EFS, ALOXE3, VTA1, GP5, RAD1, CDK5, CAP2, YWHAE, PIDD1, KRT19, PCNA, TEAD4, BMPR1A, IFT74, AZIN1, YAP1, TUBGCP2, RAD21, ZNF564, PRKCG, RCOR3, HSF2, HBM, EIF4G3, ATP5F1A, CHRAC1, DHX38, HPRT1, ACTR3, CNOT6, IGBP1, SMAD1, STX4, ASCL1, RNF115, APPL1, PSMB5, CSE1L, TEN1, ZNF764, ZSCAN12, CXCL11, DICER1, CCNB2, ADRM1, KLHL15, UBE2D1, LEMD3, LSM5, ZNF275, UCHL5, CCNK, JUND, BIRC3, CRYBB3, MUS81, ZNF581, VDR, PRKN, MLST8, CDKN3, COPS2, GABPA, L3MBTL3, PSMB9, MAD2L1, EZH1, LIN9, CHN2, KNL1, LAMTOR4, ACTR6, HOXA1, SPTAN1, SEC23A, MOS, CSF1, PEX3, EZH2, SERGEF, KMT2C, POLR2A, ZNF48, ATP5F1D, BARD1, SRP14, STX16, C1QB, POLE4, SEPTIN1, SUPT4H1, SFN, RPS6KA3, RAB27A, VPS4B, LATS2, BAK1, WDR24, ZNF197, SNTB2, UBE2H, TAF1, CASP1, AQP1, NFE2L2, MRPL44, S100A13, HNRNPC, GP9, SLC9A1, BCOR, LAMTOR1, SMC1A, RAB8A, NUFIP1, ITGB1, SNX1, TNFRSF10B, MOB1B, MDM2, NIPSNAP1, TCF7, CBX4, MAT1A, RNF125, ARL6, RFC3, RP2, GTF2H4, RPP25L, NDUFV3, ELL2, NAA15, ITGA6, CDK11B, VAMP5, CKM, EIF3K, SULT2B1, KRT79, SEC13, CXCL6, CCL24, ZBTB49, TBL1XR1, HSP90AB1, DPF1, KLC4, NDUFS3, KIR2DS1, ARRB2, UBE2M, ANXA2, PPP2R2D, FRAT1, EBNA1BP2, PMS2, HNF1A, IL15, PSMD13, ADAP1, GJB2, DYNLL2, KLHL28, P4HB, ANAPC7, KPNA5, AP1S3, EGF, CRNKL1, TJP2, KLHL23, PSMC3, TRIM39, RRM1, NCF4, HSPA8, KRT82, PPP1R9B, ETFA, REL, ASF1B, RPA2, RXRA, EFEMP2, ATG4A, STX11, S100B, SFMBT2, SCAND1, STIP1, PGBD1, RALA, RNF167, SCRIB, STX1B, LCP2, CFL1, GNAI1, ARF4, LSM7, RAB22A, PRPF38A, KCNA1, MCTS1, RPA1, STX17, CD74, IL2RA, TGFB3, PRKRA, DAXX, STUB1, TAB1, CFLAR, PPP1R2, BAX, STK3, VPS26A, BIRC2, PRKCZ, KCND2, TNFRSF1B, SPSB2, RCOR2, MEF2C, PABPC1, PTH, ARHGAP45, PXN, KRT20, EIF2AK2, AURKA, CASP10, RIGI, HLA-DQA1, CCS, UBTD1, S100P, SMARCAL1, POLR2D, PRKAR1A, HGF, ZBTB8A, RBCK1, RUFY1, UBC, ZBTB24, ELOC, RPS6KA2, HSPA9, TRAPPC6B, AGER, DCUN1D1, UPF3B, KBTBD4, TEAD3, MCM4, CDK13, RNF138, ATP6V1F, KIF2A, XRCC6, SKA3, HTR3A, TBX6, APH1A, PPP1R10, CASP3, BIN1, RAB18, S100A6, TRAF6, MYO10, FOXP2, ZNF696, STK40, FBXO6, SND1, MAP1LC3B2, RANBP9, CDKN2D, MPP7, TLR2, WNK1, MICAL1, ITGAX, SNRPA1, AHR, SLU7, SCNN1B, S100A4, KLHL21, NECTIN4, ABI2, TOB2, HRAS, TGFB1, HBA2, PCOLCE, VRK1, CDH2, DKK1, HJV, PRPS2, NCOA2, NHEJ1, VAMP3, ESRRG, CNOT3, HLA-G, SP4, ZNF578, ERRFI1, AK6, NTNG2, SOCS1, STX1A, PSMA4, KRT72, CLK3, CUL4A, RBBP7, SEC24D, CSF2RB, RBX1, SMARCD1, ATP5IF1, MAPRE3, SF3B2, H3C12, TRMT61A, CNOT8, MTNR1A, CAMK2B, JUNB, PRDX3, PCLAF, RALGDS, MAP2K3, ACTC1, TRAPPC4, CEBPG, PPP2CB, SUV39H1, TNIP1, SH3D19, MAGOH, NTNG1, NAA50, ZFP41, DR1, CENPC, HOMER3, SNAP29, RELB, BTBD9, UBE2D2, MICAL3, ZNF524, CDK12, SEPTIN2, TNFSF4, SNAP25, IKZF3, NR1I2, KCNJ5, RAF1, DNMBP, SENP1, SMURF2, SH2D1B, PFN1, FAS, SNX6, PRPF3, PSMC4, C1QC, GSTM2, IKZF5, TAF6L, RRAGC, CCL20, MATK, LPXN, RBPJ, DDX3X, TNFRSF10A, TBPL1, TAF13, KLHL24, MAP3K6, NUTF2, HLA-B, MRPS18B, EPHA7, ULBP3, ARF5, HLA-A, RABEP1, SMC4, SMAD4, LRCH2, PPP3R1, KIF3B, ANKS3, GPANK1, ACTG1, NAE1, VPS33A, MCM7, TRIM24, CDC20, TRAPPC1, SRC, DDX6, ADRA1B, RNF126, FLT4, SCMH1, PSMD10, SUZ12, TSNAX, PPP1R15A, CAMK2G, EPHA2, KBTBD2, PPP4C, KRT6B, BCKDHB, CYFIP1, SH3KBP1, ADRA2A, HEXIM2, AP3M1, ATP5PD, FBL, NEDD9, TPM4, RILP, TRIM28, IFIT1, TRIM2, NDUFA7, CUL7, RGS14, RSPO1, MAP3K1, MLLT1, PDK3, TRAF1, HSPBP1, RNF111, RMI2, PPP2R5E, NRBP1, LIN28B, DYNC2I1, EXOSC4, STK38L, KRT33B, MICALL1, POP1, DDX17, RAN, CBR1, BBS4, SHC1, PACSIN2, GIMAP7, MYL6B, STRN3, RELA, WDR59, CYTH3, UBB, CHRM5, FANCI, PRKCQ, FOXC2, ABCD1, HUS1, SEPTIN11, LRRC8A, CNR1, NEUROG3, PMF1, IMPA2, TRIM17, RAB25, EP300, RGL1, EHBP1, VHL, CALB1, MTMR7, VPS72, ACKR3, IL23A, MYC, CAVIN3, POLR2H, SULT1B1, FHL3, UQCRC1, NPC2, AZIN2, GDI2, SNRPE, IL12B, ERCC2, IL4, BID, MPHOSPH6, SNRNP40, RNF144A, XPO7, SRSF1, HNRNPCL1, RAD23A, TP53, LIMS1, TNFAIP1, ZKSCAN7, CHMP2B, ZNF629, TCP1, UPF2, SH3GL2, GRB14, HSPB8, EXOSC5, SHMT2, CCL21, EEF1D, ESRRA, ILK, GTF2F1, JAM2, BCL2L1, FBP1, ARNT, ZNF710, HLA-E, CRKL, UNC119B, AVPR1A, FZD4, NCK1, H2BC10, KIR2DS4, RAET1G, KMT2D, PPP6C, VCP, MTMR6, UBD, COL4A2, PPP1CB, MAP2K6, RBM17, PSMC5, COX6C, NPLOC4, RNF31, KRT83, YWHAH, NME4, CUL1, NSMCE3, SLC15A3, MSH4, ODC1, LMO4, PBX4, CREB5, NAPA, CTNNA1, RXRG, KLHL26, FOXM1, PRKAB2, DRD2, ANAPC4, GTF2E2, TUBB1, KRT1, IFT81, SOCS6, BTG2, HOXB5, LDHA, ISL2, NR1H3, STRN4, METTL5, KRT3, ASPA, ZNF76, TLX1, FLRT3, CDC42, OAZ2, MAPKAPK5, SNRPF, F3, CCNC, RUFY2, KRT14, AXIN2, ATP6V1G1, SEPTIN7, ATP6V1G2, FOXD2, TAOK1, CDK8, ZSCAN21, CCL5, PSMB7, CFAP36, PPP1CC, ITGB1BP1, OTUB1, ASF1A, FGF2, CDC16, INTS11, ZCCHC8, RAD23B, GIPR, NCF2, PIK3C3, BCL2, DZIP3, TNFRSF1A, TWIST2, MRPL18, PBX1, TXN, PPP1R2B, COPZ1, LTBP2, KRT38, PKD1, RAB5B, VAMP7, RGL3, FZD6, ATOX1, LSM6, BBS2, ZNF394, ADORA2A, BATF, STX3, FOXK1, MST1, KLHL2, RANGAP1, UBE2E3, EIF2B2, USP17L2, ZKSCAN8, TAP2, NFKB2, MID2, ESYT2, U2AF2, TUBA4A, RAB12, CDKN1A, PPME1, ZNF446, PFKFB1, NR1H2, CASC3, EIF4A1, CLIP1, VEZF1, CLOCK, HAT1, ATG12, CCL11, YWHAB, A2M, CTTN, MAML1, PYCARD, ZNF496, SMARCD2, RAB3IL1, HBQ1, RNF19B, HSP90AA1, GRK3, LDLR, DCUN1D2, CAMK2A, WASF1, DPYSL2, IHH, ITGAV, TAF8, ZNF572, PTP4A2, RAB11FIP2, HYOU1, NTF4, CUL3, STX6, CGA, ZBTB43, FOXP3, PRPSAP2, NPRL2, KLHL25, RPRD1A, PRKX, ATG4B, STK25, ZBTB4, CCT5, NCBP2, NDUFS7, INO80B, CXCR4, ZNF420, CDK14, NXT1, PAM16, CABIN1, FRK, USF2, CDCA2, LAMTOR3, NUP50, KLF15, RAMP2, ZNF114, COPS8, FIGLA, LGR4, SEPTIN8, GET3, SEMA7A, LMO2, AZI2, CCT7, RASSF3, ATG13, KRT76, PSMD12, C1QL1, MLH1, KLRK1, UBE2J2, KATNB1, MEF2D, ZBTB7B, ESR2, PTGES3, TNK2, AGO3, RYBP, PSENEN, PGAM2, LYN, TBP, KEAP1, RBFOX1, TGFA, ARIH2, KRT6A, MSH2, EHMT1, STIM2, CDC34, CCND3, SMAD3, RAB4A, TRIP6, RRP1, CAVIN1, NOM1, MALT1, NECTIN2, ERGIC1, IRF8, ZNRF1, CCNE1, CDKN2C, ARID1A, HSPA1A, SOCS7, BROX, RABIF, POT1, GCKR, ZNF552, SSBP3, PTPRZ1, COPS3, FGR, CUL5, ABCG5, HOXC8, LPAR3, RAD51D, TLR4, FZR1, PLXNB2, EIF3F, CCT8, GPN2, CBFB, MYCN, COPS7B, IL10, NFKBIA, SMARCA4, DIS3, PCCA, DYNLRB1, CYFIP2, GDI1, XPO1, PSMB8, UBA3, NEK11, BTBD1, MYH9, EIF4G2, PDCD6, IGF1, CEP152, PSMA7, UBE2W, GRB10, TERF2, INO80, NAP1L1, EED, RAB11A, RALB, SF3B1, TP63, ELOB, OVOL2, RPGRIP1, NDUFS4, DRAXIN, KDM2B, APAF1, PRKAA2, NUP133, EZR, PRMT5, RAB3B, CEBPA, SUMO1, TP53BP2, RPS21, STAT3, H2BC13, FLNA, PPP5C, SRSF3, HLA-DRA, KIF23, ACTL6A, INSC, IQGAP3, SRXN1, PSMD8, TES, HTR1A, TARS1, STK38, RAB35, HSPA5, ELAVL1, ERBB3, PTPRN, ALDH2, ZNF143, ARFGEF2, RUVBL2, RAP1GDS1, GMNN, TXNIP, JUN, RPF2, FYCO1, NAP1L4, SNRPD1, ACTN1, HBB, DHH, SKI, PDE6D, NFKBIB, MFN2, SYTL5, APLNR, MIF4GD, MAP2K5, ABL2, CRYBB1, POLR1F, PTK2, IL6R, SKP2, DUSP4, PTP4A3, IQSEC1, BCL2L11, OGT, FBN1, E2F4, MRPL11, MAPKAPK3, HAND2, SMARCA5, NXF1, CKS2, VAMP8, MAP3K2, DBN1, CLGN, KCTD10, ZNF408, S100Z, YAF2, PPP3CA, AP2M1, SNRNP70, MPZL2, SEPTIN9, GTF2B, CHRFAM7A, SETD1A, FOSL2, CD200R1, RPA3, CCL2, ZNF580, ARPC2, DAZ1, NDE1, NAP1L2, YBX3, ZKSCAN1, UIMC1, GORASP2, FBXL14, KLRC1, POLD4, MAD2L1BP, CHMP4B, PSMC6, LIMK1, IL20RB, PITX1, GAN, PPP2R1B, TFDP2, DNM2, LILRB1, XPOT, ARAF, PSMD3, NFYC, KCTD15, ZNRF2, OXCT2, TGFBR1, RFC5, KDR, BTK, PCBP2, ALDOC, TFE3, NUP58, TWIST1, ZNF417, NDUFS1, CNR2, TAF5, PDCD4, ABI1, CLEC1A, PAK1, SHLD3, ORC4, MAST4, ETFB, TBC1D5, PPP1R8, LDB1, BTBD2, PDIA3, CCNH, RAB27B, UBQLN1, FBXL2, UBE2G2, SKA2, CAST, TNFSF14, ACTR5, XRCC2, TMED2, SAG, DSTN, UBQLN2, CHD3, ORC3, PSMC2, VAV3, ZBTB9, TRAF5, HOXB9, NCK2, ARL15, PRKCB, GDF5, MAP1LC3A, LIN7C, UBE2L6, EDN1, PIK3R1, ETF1, PTK2B, ATP5MF, CACNA1I, ZNF264, TOP3A, PRKDC, VAV2, UFM1, EXOSC2, HEXA, EPAS1, RHOJ, AP1M1, CPSF2, ISL1, RBBP5, ARL3, WDR83, MOB2, SQSTM1, RUNX1, ZNF319, BFAR, ITGB3, IFT52, SAMD1, LMO3, F2R, RAP1B, STAM, RAB10, DCP2, HBZ, PSMA6, IFT27, GABPB1, AKR7A2, GSTM5, TPM3, KMT2A, HOMER1, DOCK1, NUCLEOLIN, GNAQ, PIK3CB, IKBKG, CYSLTR2, HBD, EEF1B2, TRMT112, RCOR1, BOLA3, PKNOX1, AURKC, VDAC1, RPAP3, HSPB1, NDC80, SEPTIN12, ULK1, TARS2, GATAD2B, HLA-C, INPP5B, MSN, SMARCC1, COPB1, CRY2, MCM3, PSIP1, FBXL5, ZNF232, VAMP2, FOS, KLHL13, PGRMC1, CDC26, ATP5PF, NOP56, DYNLT3, CDKN1B, STX12, FBXW2, MYO19, MAPK14, SMARCE1, PPP1R12C, MTMR9, PRMT8, TBX15, CRH, HTR2C, CRMP1, FBXW11, CDK6, TAF7, FHL1, EXOSC7, XAB2, FGFR1OP2, ANAPC5, ARPC1B, DNMT1, NCAPH, LAGE3, WDR82, LILRB2, PLCG2, SNRPN, SHQ1, COPS6, POP7, DSG1, CCNA2, SRPK3, TNNI1, MACROH2A1, KRT86, CTPS1, ATG16L2, ATF2, MCCC1, TTC8, MYBPC2, LSM3, RBMX, PRDX4, BBS9, EPHB4, RPP14, PRPS1, PVR, SFMBT1, NOP58, RFC2, CD226, TERF1, SPATA13, DDX39B, TCF12, SF3B4, DARS1, LSM2, KPNA1, HLA-F, GNB2, SP1, ABI3, ZNF449, PRKAR1B, KLHL36, CDK7, U2AF1, GPR37, IL1R2, ZNF774, TLR1, DSN1, STXBP2, UBE2Z, EXOSC8, ANAPC10, BMP1, SPC25, E2F5, EIF3A, SRGAP1, LDB2, NDUFA6, RAB5C, PRELID3B, MBP, CALML3, EEF1A2, ZKSCAN4, PKIA, GFAP, NGF, CXCR5, CDK3, ZNF263, HLA-DMB, CCL17, EGFR, RNF166, MID1, PSMC3IP, PYGB, BAG1, HBG1, ARHGEF6, EIF3C, NPM2, MED14, CAPZA1, AGTR1, PRKCI, PEX6, RND1, GPS1, GRB2, HDAC2, BFSP2, PRIM1, PDLIM5, NR1D1, MYLK, BUD13, CALCRL, UQCRQ, FADD, CKS1B, SNW1, CRK, CRYBB2, HIC2, ARPC1A, SNX33, ZHX1, SAMHD1, RING1, KIF3A, CDC7, GNB4, PDK2, RRAGA, KLHL8, BCL2A1, VTI1B, TLR6, ZNF165, PSMB4, H3-3B, GTF2H1, TXNDC5, PDCD1, NXT2, DHX16, PRPH, CDC37L1, PFDN2, TCF4, CNNM4, SMG8, NFKBIE, LAMTOR2, EIF3I, MLLT10, GTF2A2, GALR1, SEPTIN3, RBFOX2, RERE, HDAC1, GNAI3, TUBB2A, COX5A, FGG, S100A14, BABAM2, ZBTB16, PYGL, CRY1, FAM20A, FGB, RBM47, UBA2, NECTIN3, DRAP1, LIN52, ZBTB2, MORF4L1, S100A2, MAP1LC3C, ARF1, HHIP, TNFRSF14, EP400, PRELID1, CNNM2, USP7, FHL2, RAB13, ARL2, NEK5, TLX3, TRPC1, UBE2I, MXD4, KAT2A, IL33, RPTOR, ATXN1, MLLT6, BCL2L2, PLCG1, ARHGDIA, PMS1, YES1, RAB9A, STRADB, GNA13, POLR1A, DNAAF11, ARL2BP, FYN, DOCK3, PF4, CDH1, CTNNB1, POLR2J, NCOA1, PEA15, CDKN1C, CHUK, TRIM38, E2F6, TRIM23, TNNT2, ARCN1, IRAK1, ATF3, TIMP2, CCR1, FOXP4, PIH1D1, APC, RPS6KA4, WASL, RNF2, NEFM, ARPC5, SFPQ, CCNI, PTHLH, ZNF138, ADORA1, WDR5, INTS3, LIF, PSMB3, SEPTIN10, GMPPB, DHRSX, TUBA1B, MET, TAF4, ACTR1A, ZSCAN23, CDC20B, KRT4, CXCR3, PSMB2, FARSA, TAF9, PRKAB1, EXOSC10, STAMBP, CCT2, ORC5, POP5, PPARA, SORT1, AFF1, PPP1R12B, SPAG9, NME7, LY96, NUDT21, MAPK8, HSPH1, ADRB2, PPIE, POGZ, AP4M1, CHAMP1, ITSN1, CDKN2B, RPN1, AKT1, GNB1, HLA-DOA, RBBP4, KCNJ2, EPHA4, CXCL8, SMAD6, ID2, UBE2U, PPP2R2A, CUL4B, RB1, PNO1, INIP, ZKSCAN3, ZNF35, PSMD2, ATF7, KRT31, GINS1, KRT81, MAPK3, PTPN12, GABARAPL1, RGMB, NFYB, STRADA, CHMP2A, PDIA6, UPF3A, ERBIN, ZNF17, MICALL2, EIF3E, FBXL20, UBXN2B, GAR1, RAC2, PAK4, PIK3R4, EDNRA, BAD, MAPK9, MYOM2, PARD6B, MNAT1, MYL12A, ZXDA, FBXO2, FGF10, VGLL4, PPP2R5A, SH3GL3, BTG1, CDC37, NFS1, EYA2, CBX3, KRT6C, WNT3A, ATL2, EIF1AX, SPSB4, RARG, KRT75, DDX1, PPP1R15B, METTL14, ECH1, EFNA5, CREB1, SUMO2, SUPT5H, FLT1, MYO5B, YWHAG, PRDM14, CEP192, CCL13, LYRM4, PSMD11, SF3A2, SULT1A1, UTP15, RAD18, VPS36, CBL, CCNB1, CCNE2, SNAI2, GSTA2, S100A9, SCNN1G, MARK4, NDUFS2, DNAL1
